Source: Rummagene, which extracts columns of genes from supplementary tables. Genes are given as human symbols even where the study used another organism, and not in the table's order.

Genes (26): TUBB3, EHF, DPP6, IL22RA1, SULT1C3, ADGRE3, FRMPD3, CSTB, CLDN7, TDRKH, PITX1, KCNC3, LRATD1, VXN, TP53TG5, ERICH6, SRARP, SPP1, PIPOX, ISG20, PADI4, SLC45A4, BHMT2, DSG4, SLC34A2, RNF180
Column: 41598_2023_Article_51037.nxml--Upregulated_DEGs
Caption: results from RNA-seq. Using the Primer3 tool (Version 0.4.0), primer design for qRT-PCR was completed**6**  List of primer used in this study for qRT-PCR verification of RNA-seq resultsLD tissueDPP6PIPOXFRMPD3BHMT2ERICH6ZDHHC22DRC1CDKL4MFRPPLPPR3SB tissueIL22RA1CLDN7EHFSLC34A2PITX1KCNG2STMN2OTOGLMYL6BFGF6PM tissueSRARPCSTBPADI4ISG20SPP1MPTX1MGAMPIGRWNT16GNLY

Genes (23): ACSBG1, NUDT11, OTOGL, FOXQ1, STMN2, PLPPR3, KRT19, MFRP, GNLY, CDKL4, MLANA, CKMT1A, KCNG2, DRC1, GLRB, AZGP1, MYL6B, WNT16, ZDHHC22, MGAM, PIGR, SUSD5, FGF6
Column: 41598_2023_Article_51037.nxml--Unnamed_3

Genes (20): LEP, PTGS2, PPARGC1A, CDH2, AXIN2, CREBBP, MAPK13, ADIPOQ, TP53, PPARG, CDKN1A, CSF3, JUN, ACAN, CDH1, TLR2, SPP1, MYC, FZD5, IL4
Column: 41598_2023_Article_51037.nxml--Ranking_methods_in_the_Cytohubba_plugin

Genes (21): JUN, LEP, MAPK13, SOCS3, FGFR2, TP53, PPARG, CDKN1A, CDH1, CDH2, PTGS2, FZD5, SPP1, CSF3, MCC, LIF, AXIN2, MYC, IL4, FABP4, MMP24
Column: 41598_2023_Article_51037.nxml--Unnamed_2

Genes (20): CREBBP, IL4, FZD5, PPARG, LEP, APOE, FOSL1, CDKN1A, TP53, JUN, TLR2, CDK2, AXIN2, SOCS3, PTGS2, EGR1, MYD88, CDH1, CDH2, MYC
Column: 41598_2023_Article_51037.nxml--Unnamed_4

Genes (20): IL4, EGR1, TLR2, FZD5, CDH2, SPP1, AXIN2, MMP24, LEP, CDKN1A, CDH1, PTGS2, TP53, CREBBP, SOCS3, MAPK13, CSF3, JUN, PPARG, MYC
Column: 41598_2023_Article_51037.nxml--Unnamed_6

Genes (24): KLF5, APOE, JUN, EGR3, PPARG, MMP24, SOCS3, IL4, IL1RN, CDH2, FGF12, WNT16, TLR2, MYD88, PLIN2, FGF6, TP53, SFRP5, FOSB, FOSL2, PLIN1, PPARGC1A, SDC4, CDK2
Column: 41598_2023_Article_51037.nxml--Module

Genes (29): FGF6, EHF, STMN2, SPP1, ERICH6, FRMPD3, PLPPR3, BHMT2, PIGR, PADI4, CLDN7, MYL6B, PITX1, ISG20, SLC34A2, DRC1, IL22RA1, CDKL4, ZDHHC22, MGAM, CSTB, WNT16, DPP6, GNLY, MFRP, OTOGL, KCNG2, SRARP, PIPOX
Column: 41598_2023_Article_51037.nxml--Gene_symbol

Genes (85): DPP6, PLPPR3, ADH1C, KRT18, BHMT2, CDKL4, HAPLN2, FZD5, IL4, GLRB, CYP17A1, MOK, CDH2, ZDHHC22, ITIH2, SERPINB13, HAP1, MKRN2OS, CIDEB, TREH, POU2AF1, GABBR2, FRMPD3, IL5RA, HUNK, AK9, STEAP1, CFAP69, TDRKH, SOCS3, SOWAHD, TMT1B, UCMA, ADGRE3, CDH8, SMIM41, G6PC1, IQCH, FGF12, CCL26, HAL, ZNF215, ATP13A5, GPR35, SLC44A5, PIPOX, FGF16, HTATSF1, COL11A1, MT1A, FHAD1, CXCL11, CA10, NEK11, MFRP, CRABP2, MT2A, CENPK, KERA, GARIN2, OVCA2, SLC6A17, NUDT11, NEFH, KCTD17, KCNC3, TAS1R1, SLCO4C1, CD5L, ERICH6, THSD7B, GPR61, CDKN1A, GFRA4, FRAT2, KLHDC9, SPIN2A, DRC1, PWWP2B, SPDEF, UNC80, TRPM1, UNC13C, ANGPTL5, ADAM11
Column: 41598_2023_51037_MOESM6_ESM.xlsx-LD-Unnamed_7
Caption: Supplementary Table S1

Genes (90): ACSBG1, SH2D4A, KCNG2, PITX1, SACK1A, FCER2, SLCO4C1, RHBG, MOXD1, LRATD1, SLC6A7, TMEM253, LAD1, PPP2R2B, CYP26C1, EHF, SLC17A8, SLC34A2, PRX, CYP17A1, INSM2, TOX2, RAP1GAP, CHST9, ACOXL, IRX5, SLC45A4, FGF6, LHCGR, ODF4, RNF180, CALHM6, FAM3B, HEATR9, XKR7, PPM1N, ADAMDEC1, GJA10, ISG20, FOSB, BRME1, SLC30A3, TMEM236, PRLR, ALX1, OTOGL, HTATSF1, KCNMB2, STMN2, MYL6B, SLC6A15, GJA8, SBK2, EGR3, CEACAM16, ALX4, CLDN7, PLCH1, TLX2, NCMAP, IGSF1, IL12B, PIPOX, ESPN, COL4A4, KCNC3, HSPA6, FZD5, CT47B1, FOXA3, AK9, C6, CCDC181, SAXO1, FAM131C, SUSD3, CDH19, MAPK13, WFIKKN1, DBX2, IL22RA1, KRT19, USP44, CLEC4F, B3GNT7, TP53TG5, NTNG1, ODAD4, CALN1, DPP6
Column: 41598_2023_51037_MOESM6_ESM.xlsx-SB-Unnamed_7
Caption: Supplementary Table S1

Genes (119): RSPH4A, KCNB2, CCDC160, CRLF1, KCNG2, TRIM9, LMNTD1, CCL26, KRT19, DIRAS3, LMX1A, DEPDC1B, FOXQ1, ACMSD, OR2I1, SOD3, PCK2, TECTB, CCL8, SMIM1, STX1A, S100G, MDFI, LMCD1, H2BC13, SLC34A2, SFRP5, SLC2A1, ZMYND15, GNLY, TLR2, SGK2, TM4SF5, XCR1, FFAR2, RERGL, BEX5, TUBB3, IL1RN, KAZALD1, ENPP3, OTOGL, KLB, FOSL1, CLDN19, PADI4, LEP, DUOX2, CA10, MYH3, AZGP1, FFAR4, CD5L, FCN1, CHGB, VXN, RSPO3, ADIRF, TGM5, ST18, ABHD15, PIGR, HDC, C4BPA, IFI6, FGFR2, SULT1C3, XIRP1, KCNK3, CHST13, ABO, CSTB, SLC1A7, H4C12, WNT16, MT1A, SLCO4C1, MLANA, AMPD3, SRARP, VEPH1, FBP1, THRSP, ADIPOQ, C3, LGALS12, ACAN, ANGPTL5, FABP4, KCNC3, SMIM24, CDH16, STC2, PRR15L, ADIG, SLC4A10, ACVR1C, RASSF10, SUSD5, ISG20, PLIN1, DSG4, A2ML1, CCDC102B, ASGR1, SPMIP1, MGAM, STS, CYP2B6, ACSM1, IFNLR1, NEK11, VIL1, GCSAM, MAL2, SPP1, CKMT1A, CIDEC, EXOC1L
Column: 41598_2023_51037_MOESM6_ESM.xlsx-PM-Unnamed_7
Caption: Supplementary Table S1

Paper: PMC10764957
